Paper: PMC11848001
Source: Rummagene, which extracts columns of genes from supplementary tables. Genes are given as human symbols even where the study used another organism, and not in the table's order.

Column: FSN3-13-e70042.nxml-TABLE_1-Formulations; FSN3-13-e70042.nxml-TABLE_3-Formulations
Genes (10): ATP5PF, F10, F11, F12, F2, F3, F5, F7, F8, F9
